Gene lists read by software from the paper's tables and supplementary files (Rummagene). Names were converted to human gene symbols, whatever the organism studied; row order is not kept.

Genes (319): AARSD1, ABCA4, ABCB6, ABHD13, ACLY, ACP5, ACTR10, ACY3, ADAMTS1, ADAMTS14, ADAMTS2, ADAMTS3, ADAMTSL2, ADARB1, ADGRL4, AGXT2, ALDH1L2, ANK2, ANK3, ANKRD18A, ANKRD29, ANO5, ANXA13, ARHGEF26, ARID3B, ARID5A, ARID5B, ATP11A, ATP5F1B, ATP7B, ATP8B2, ATP9B, BAIAP2L1, BCAS2, BIN3, BMP1, BRD10, BRINP3, CANX, CBR1, CCDC107, CCDC150, CCDC71L, CCL25, CCN6, CD209, CD300LD, CD72, CDC42EP2, CDCA2, CDH5, CEP170B, CEP97, CFAP46, CFAP70, CFAP73, CFHR1, CHAF1B, CHFR, CNPY1, COL17A1, COL28A1, COL4A1, COL4A2, COL6A1, COL6A2, CREB3, CRTC2, CTNND2, CYLC1, DCHS2, DHX38, DMBT1, DMRTC2, DNAH17, DNAH3, DNAH6, DNAH8, DNM1L, DOP1B, DRC3, DSCAML1, DYRK3, EFCAB12, EFNB2, EN2, EPB41L1, EPHA4, EPHA7, ERMP1, EXD2, EXOC6, F7, FAM135B, FAM184B, FBN3, FBXW10, FCER2, FGD5, FGF14, FLT4, FOXN1, FREM1, FRY, FUT7, FXYD5, GALR2, GAP43, GBP2, GBX1, GET1, GK2, GLA, GLIS2, GLYATL3, GOLGA7, GPR107, GTF2E1, HEATR4, HGS, HK3, HLA-DPB1, HMGN1, HRCT1, HSF2BP, IDUA, IFNA17, IFNA2, IFNA21, IGFBPL1, IGSF5, IL2RB, INCENP, INSIG1, INTS9, INVS, IPO4, IPO9, IRF2BPL, IRS4, IRX6, KCNG2, KIAA1549L, KIF26A, KIF9, KLF12, KLK3, KNTC1, KRABD3, KRTAP10-1, KRTAP10-10, KRTAP10-11, KRTAP10-3, LAD1, LAMB2, LAMP1, LCA5L, LINGO2, LMBRD2, LOXL4, LPA, LRRC19, LRRC42, LRRC46, LTC4S, LY9, MAGEB10, MAGI1, MAP3K20, MAPK7, MAPKBP1, MBD3L3, MCU, MDFI, MED17, MEGF8, MINDY2, MMP8, MOB3B, MORN1, MRPS11, MUC5AC, MUC5B, MX1, MXRA5, MYBBP1A, MYH6, N4BP2, NCAM2, NEB, NOX3, NRIP1, NSMAF, NT5E, NYNRIN, OR4A15, OR4M2, OR51B4, OR52N5, OR5AN1, OR5T3, OR9A2, ORM1, OSBP2, PAX5, PCARE, PCDH15, PCDH18, PCNT, PCP2, PDCD1LG2, PDE9A, PEAR1, PEPD, PER2, PEX11G, PFAS, PFKL, PGAM4, PHLPP2, PIH1D2, PIK3C2B, PLTP, POLQ, POSTN, POTEB, PPP1R26, PRAME, PSD3, PSMD13, PTGES3L, PTGES3L-AARSD1, PTPRN2, RASGEF1C, RECK, RFX7, RGS7BP, RIC8A, RLN1, RNF32, RNF38, RNH1, RPE65, RPTOR, RSAD1, SAA1, SAMSN1, SCN3A, SDCCAG8, SDR9C7, SEMA3F, SH3BGR, SIAH1, SIK1, SIPA1, SLC4A5, SLC7A10, SLIT1, SLIT2, SMPD1, SNX18, SORCS2, SOX1, SPACA7, SPAG8, SPATA20, SPHK1, SPRTN, SPTBN5, SQSTM1, STK17B, STXBP2, SUMO3, SUSD1, SUSD2, TAAR5, TCF25, TCHHL1, TEX55, TGFBR3L, TM2D1, TMCO6, TMEM123, TMEM131L, TMEM132E, TMEM86B, TMPRSS11B, TMPRSS15, TNR, TONSL, TPD52L3, TRIM7, TRMT10B, TRMT6, TSPEAR, TSPYL6, TTC19, TTK, TTLL9, UBASH3A, USO1, USP29, VIL1, VTA1, WDR87, XAB2, YBEY, ZC3H11D, ZDHHC20, ZFP36, ZMYND8, ZNF212, ZNF274, ZNF280D, ZNF317, ZNF318, ZNF543, ZNF579, ZNF774
Column: oncotarget-07-35989-s001.docx-0-Unnamed_0
Caption: were obtained from the literature and cancer portals such as Sanger and cBioportal [14–16, **Appendix 1**]

Genes (312): AARSD1, ABCA4, ABCB6, ABCG1, ACLY, ACOT1, ACP5, ACTR10, ACY3, ADAMTS1, ADAMTS14, ADAMTS3, ADAMTSL2, ADGRL4, ADPRHL1, AFAP1, AGXT2, ALDH1L2, ANK2, ANK3, ANKRD10, ANKRD29, ANO5, ANXA13, ARHGEF26, ARHGEF7, ARID3B, ARID5A, ARID5B, ATP5F1B, ATP7B, ATP8B2, ATP9B, BCAS2, BHLHA15, BIN3, BIVM, BMP1, BRD10, BRINP3, CALHM2, CAMSAP3, CBS, CCDC116, CCDC150, CCHCR1, CCN6, CD274, CDC42EP2, CDCA2, CDH5, CEP170B, CEP97, CFAP46, CFAP70, CFAP73, CHFR, CLEC4G, CLK4, CLTA, CNOT6, COL17A1, COL28A1, COL6A2, CRTC2, CRYAA, CTNND2, CYLC1, DAPK1, DCHS2, DHX38, DMBT1, DMRTC2, DNAH17, DNAH3, DNAH6, DNAH8, DNAJB6, DNM1L, DNMT3L, DRC3, DSCAM, DSCAML1, DYRK3, EFCAB12, ELAVL2, EPB41L1, EPHA4, EPHA7, ESYT2, ETS2, EXD2, EXOC6, FAM135B, FAM184B, FAM3B, FBN3, FBXW10, FCER2, FGD5, FOXN1, FREM1, FRY, FTCD, FUT7, FXYD5, GALR2, GAP43, GBP2, GBX1, GK2, GLA, GLIS2, GLYATL3, GOLGA7, GPR107, GTF2E1, HACD4, HEATR4, HGS, HLA-DPB1, HNRNPH1, HRH2, HSPA13, IDUA, IFNA10, IL2RB, IL33, INCENP, INSL4, INTS9, INVS, IPO4, IPO9, IRF2BPL, IRS4, IRX6, KCNG2, KIAA1549L, KIF26A, KIF9, KLF12, KLF4, KLHL9, KLK3, KNTC1, KRTAP10-11, KRTAP10-12, KRTAP10-5, KRTAP10-7, KRTAP12-2, LAD1, LAMB2, LCA5L, LMBRD2, LOXL4, LPA, LRRC42, LRRC46, LRRC8E, LTC4S, LY9, MAGEB10, MAGI1, MAP3K20, MAPK7, MAPKBP1, MCOLN1, MCU, MDFI, MED17, MEGF8, MGAT4B, MINDY2, MMP8, MORN1, MRPS11, MSMP, MUC5AC, MUC5B, MX1, MXRA5, MYBBP1A, MYH6, MYO16, N4BP2, NCAPG2, NEB, NOX3, NPTX2, NRIP1, NSMAF, NT5E, NYNRIN, OR4A15, OR51B4, OR5AN1, OR5T3, OR9A2, OSBP2, OSTF1, PAXIP1, PCARE, PCDH15, PCDH18, PCID2, PCNT, PEAR1, PEPD, PER2, PFAS, PGAM4, PHLPP2, PIH1D2, PIK3C2B, PLAA, PLTP, POGLUT2, POLQ, POSTN, PPP1R26, PRAME, PRDM15, PRSS2, PSD3, PSMD13, PSMG1, PTGES3L, PTGES3L-AARSD1, RFX7, RGS7BP, RIC8A, RIPPLY3, RNF130, RNH1, RPE65, RPTOR, RRP1, RSAD1, SAA1, SCN3A, SDCCAG8, SDR9C7, SEMA3F, SHB, SIAH1, SIPA1, SIT1, SLC4A5, SLC7A10, SLIT1, SLIT2, SMPD1, SPATA20, SPHK1, SPRTN, SPTBN5, STK17B, SUSD1, SUSD2, SYK, TAAR5, TCF25, TCHHL1, TEX55, TFF1, TFF3, TIMM44, TM2D1, TMCO6, TMEM123, TMEM131L, TMEM132E, TMEM86B, TMEM8B, TMPRSS11B, TMPRSS15, TNFSF15, TNFSF8, TNR, TOMM5, TONSL, TPM2, TRAPPC5, TRMT6, TRPM2, TSPYL6, TTC19, TTK, TTLL9, TYRP1, UNC5A, USO1, USP29, VIL1, VTA1, WDR87, XAB2, ZC3H11D, ZDHHC20, ZFP2, ZFP36, ZMYND8, ZNF274, ZNF280D, ZNF317, ZNF318, ZNF354C, ZNF543, ZNF579, ZNF746, ZNF774
Column: oncotarget-07-35989-s001.docx-0-Unnamed_1
Caption: were obtained from the literature and cancer portals such as Sanger and cBioportal [14–16, **Appendix 1**]

Genes (314): AARSD1, ABCA4, ABCB6, ABLIM2, ACLY, ACP5, ACTR10, ACY3, ADAMTS1, ADAMTS14, ADAMTS3, ADAMTSL2, ADGRL4, AGXT2, ALDH1L2, ANK2, ANK3, ANKRD29, ANO5, ANXA13, ARGLU1, ARHGEF26, ARID3B, ARID5A, ARID5B, ATP5F1B, ATP7B, ATP8B2, ATP8B3, ATP9B, BACE2, BCAS2, BIN3, BMP1, BRD10, BRINP3, C2CD2, CARS2, CBR3, CCDC150, CCN6, CD300C, CDC42EP2, CDCA2, CDH5, CEP170B, CEP97, CFAP46, CFAP70, CFAP73, CHFR, CLDN14, CLEC4M, COL17A1, COL18A1, COL28A1, COL6A2, CRTC2, CTNND2, CYLC1, DCHS2, DHX38, DMBT1, DMRTA1, DMRTC2, DNAH17, DNAH3, DNAH6, DNAH8, DNM1L, DRC3, DSCAML1, DYRK1A, DYRK3, EFCAB12, EPB41L1, EPHA4, EPHA7, ERCC5, EXD2, EXOC6, EXOSC3, F10, FAM135B, FAM184B, FAM221B, FBN3, FBXW10, FCER2, FGD5, FOXN1, FREM1, FRY, FUT7, FXYD5, GALR2, GAP43, GBA2, GBP2, GBX1, GK2, GLA, GLIPR2, GLIS2, GLYATL3, GOLGA6L6, GOLGA7, GPR107, GRM6, GRTP1, GTF2E1, HEATR4, HGS, HLA-DPB1, IDUA, IFNA13, IFNA5, IFNA7, IFNK, IFNW1, IL2RB, INCENP, ING1, INTS9, INVS, IPO4, IPO9, IRF2BPL, IRS4, IRX6, KCNG2, KCNIP1, KIAA1549L, KIF26A, KIF9, KLF12, KLK3, KNTC1, KRTAP10-11, KRTAP10-4, KRTAP12-3, LAD1, LAMB2, LCA5L, LMBR1, LMBRD2, LOXL4, LPA, LRRC42, LRRC46, LRTM3, LSS, LTC4S, LY9, MAGEB10, MAGI1, MAML1, MAP3K20, MAPK7, MAPK9, MAPKBP1, MBD3L4, MCU, MDFI, MED17, MEGF8, MELK, MINDY2, MMP8, MORN1, MRPS11, MUC5AC, MUC5B, MX1, MXRA5, MYBBP1A, MYH6, N4BP2, NDUFV3, NEB, NOM1, NOX3, NRIP1, NSMAF, NT5E, NYNRIN, OR2T10, OR4A15, OR4N4, OR51B4, OR5AN1, OR5T3, OR9A2, ORM2, OSBP2, PAXBP1, PCARE, PCBP3, PCDH1, PCDH15, PCDH18, PCNT, PDXK, PEAR1, PEPD, PER2, PET100, PFAS, PGAM4, PHLPP2, PIH1D2, PIK3C2B, PLGRKT, PLTP, POLQ, POSTN, PPP1R26, PRAME, PSD3, PSMD13, PTGES3L, PTGES3L-AARSD1, PTTG1IP, RAB20, RBM11, RBM33, RETN, RFX7, RGPD4, RGS7BP, RIC8A, RIPK4, RNH1, RPE65, RPTOR, RRP1B, RSAD1, RSPH1, SAA1, SCN3A, SDCCAG8, SDR9C7, SEMA3F, SHH, SIAH1, SIM2, SIPA1, SLC25A51, SLC37A1, SLC4A5, SLC7A10, SLIT1, SLIT2, SMPD1, SNAPC2, SPAAR, SPATA20, SPHK1, SPRTN, SPTBN5, STK17B, SUSD1, SUSD2, TAAR5, TCF25, TCHHL1, TEK, TEX55, TM2D1, TMCO6, TMEM123, TMEM131L, TMEM132E, TMEM86B, TMPRSS11B, TMPRSS15, TNR, TONSL, TPP2, TRAPPC10, TRMT6, TSPAN17, TSPYL6, TTC19, TTC3, TTK, TTLL9, TUBGCP3, UGT2B17, USO1, USP29, VIL1, VPS26C, VTA1, WDR87, WHRN, XAB2, ZBTB5, ZC3H11D, ZCCHC7, ZDHHC20, ZFP36, ZMYND8, ZNF274, ZNF280D, ZNF317, ZNF318, ZNF354A, ZNF467, ZNF543, ZNF557, ZNF579, ZNF774, ZNF783
Column: oncotarget-07-35989-s001.docx-0-Unnamed_2
Caption: were obtained from the literature and cancer portals such as Sanger and cBioportal [14–16, **Appendix 1**]

Genes (75): AGPAT3, AKNA, ATP6V1G1, B3GALT5, CA9, CAAP1, CCIN, CCL13, CDKN2B, COL6A2, CSTB, CTXN1, DPP6, ERG, EVI5L, FBXO10, FCER2, GABBR2, GFPT2, HINT2, HLCS, ICOSLG, IFNA1, IFNA4, INSR, ITGB2, KCNJ15, KCNJ6, KRTAP10-2, KRTAP10-6, KRTAP12-4, LIG4, LTC4S, MBD3L5, MCEMP1, MCM3AP, METTL21C, MLANA, MLLT3, MNX1, MTAP, NALF1, NAXD, NMRK1, NRIP1, OR2S2, OR2V2, PCP4, PKNOX1, POFUT2, POLR1E, PRKAG2, PROZ, PRR36, RAD23B, RANBP6, RGP1, RIC1, RUFY1, SLC10A2, SLC19A1, TBC1D9B, TESK1, TEX29, TEX30, TFDP1, TRIM52, U2AF1, UBE3C, YDJC, ZBTB21, ZNF354B, ZNF358, ZNF777, ZNF879
Column: oncotarget-07-35989-s001.docx-0-Unnamed_4
Caption: were obtained from the literature and cancer portals such as Sanger and cBioportal [14–16, **Appendix 1**]

Genes (162): AACS, ACAD10, ADAM19, AHDC1, AMZ2, ANKRD12, ANKRD30A, ATP7B, BMP2, BPIFB1, C5, CASC3, CASP9, CCDC12, CCDC170, CCDC90B, CD244, CDC42BPA, CDHR3, CDRT15L2, CEP164, CEP83, CHL1, CIDEA, CLDND1, CNKSR1, COL4A3, CORIN, CYP27B1, CYP2A6, DALRD3, DEGS1, DERA, DKK1, DLD, DNAAF9, DNAH1, DSG4, DTHD1, DUS3L, EDAR, EIF2S3B, ENG, EPB41L1, EPX, ERBIN, EXOSC4, EXPH5, FAM111A, FAM135B, FAM3D, FBN3, FCGRT, FOXK1, GFUS, GLI1, GLI4, H2AC7, HGD, HID1, HOXB7, IFNL2, IGSF10, IRAK3, KLK3, KRT39, KRT40, KRTAP26-1, L3HYPDH, LCE1F, LRRC37A3, LRRC8C, MAB21L4, MADD, MAN2B2, MAP3K5, MAP3K7, MCM3AP, MEFV, MEGF8, MINDY1, MRS2, MSMO1, MTNAP1, MUC4, MYO18B, MYO1E, NBEAL2, NCOA6, NLRP10, NPAP1, NR3C2, NUFIP1, OCIAD1, OLR1, OPA1, OPTN, OTOP1, PAK5, PCDHB4, PCSK2, PDK2, PDPN, PHF3, PIK3R3, POLRMT, PRKCE, PTPN9, PWP2, PXYLP1, PYCR2, RBMX, RINL, RNF207, RPL32, RPL7, SCN11A, SENP7, SGSH, SGSM2, SLC36A3, SLC4A7, SLITRK5, SOHLH2, SPAG17, SPATA31H1, STN1, STRA6, SULT1C2, SYNJ2, TAS2R13, TBX15, TCIRG1, TFB2M, THAP10, THNSL2, TIA1, TMEM132C, TMEM200C, TP63, TRIM14, TRMT9B, TTC12, TUBGCP6, TXNRD3, UBE4A, UNC5D, USH2A, USP17L2, USP44, VCAN, VPS13B, VWF, WDR73, ZDHHC5, ZFHX2, ZNF229, ZNF251, ZNF568, ZNF703, ZNF737, ZSCAN5A
Column: oncotarget-07-35989-s001.docx-1-Unnamed_0
Caption: were obtained from the literature and cancer portals such as Sanger and cBioportal [14–16, **Appendix 1**]

Genes (47): AAK1, ADGRG4, AKAP9, ALPK2, AMZ2, APC, ARHGEF12, ASPH, CASP9, CCDC170, CDC42BPA, CHD1, CHL1, CLTCL1, CTBP2, CYP27B1, GRIA3, ITPR2, JAK2, KAT6B, KLK3, KMT2C, LRP2, MAML2, MAML3, MAP3K7, MCM3AP, MSH3, NCOA3, NEK3, NPAP1, NR1H2, PASK, PCM1, PHF3, PPP3R1, PRKCE, PRKD3, PRKDC, RECQL4, RNASEL, TNRC6B, TP53, TP63, TTN, VEGFC, VPS13B
Column: oncotarget-07-35989-s001.docx-2-Unnamed_0
Caption: were obtained from the literature and cancer portals such as Sanger and cBioportal [14–16, **Appendix 1**]

Genes (94): AK3, AMELY, BRD10, CD274, CDC37L1, CDKN2A, CDKN2B, CDY1B, CDY2A, CDY2B, DAZ1, DAZ2, DDX3Y, DMRT1, DMRT2, DMRT3, DMRTA1, DNAAF5, DOCK8, EIF1AY, ELAVL2, ERMP1, FOCAD, FOXD4, HACD4, HSFY1, HSFY2, IFNA1, IFNA10, IFNA13, IFNA14, IFNA16, IFNA17, IFNA2, IFNA21, IFNA4, IFNA5, IFNA6, IFNA7, IFNA8, IFNB1, IFNE, IFNW1, INSL4, INSL6, IZUMO3, JAK2, KANK1, KDM5D, KLHL9, LGALS9C, LURAP1L, MEF2C, MLANA, MPDZ, MTAP, NLGN4Y, PCDH11Y, PDCD1LG2, PLGRKT, PLPP6, PRY, PRY2, RANBP6, RBMY1E, RBMY1F, RBMY1J, RCL1, RIC1, RLN1, RLN2, RPS4Y1, RPS4Y2, SCAPER, SIRPB1, SLC1A1, SPATA6L, SRY, TBL1Y, TGIF2LY, TMSB4Y, TSPY1, TSPY10, TSPY3, TSPY4, TSPY8, TUSC1, TYRP1, USP9Y, UTY, VCY, VCY1B, ZFY, ZNG1A
Column: oncotarget-07-35989-s001.docx-3-Unnamed_0
Caption: were obtained from the literature and cancer portals such as Sanger and cBioportal [14–16, **Appendix 1**]

Paper: PMC5094977
